Paper: PMC10624900 (part 2 of 7)
Source: Rummagene, which extracts columns of genes from supplementary tables. Genes are given as human symbols even where the study used another organism, and not in the table's order.

Column: 41467_2023_42825_MOESM13_ESM.xlsx-Module_8-CAMKK1
Caption: 55 co-expressed gene modules ranging from 27 to 764 genes in size (Supplementary Data **10**)  Supplementary Data 10
Genes (375): ABI1, ACSBG1, ACSL6, ADAM11, ADAP1, ADARB2, ADCY1, ADCYAP1R1, ADD2, ADGRB1, ADGRB3, ADGRV1, AGAP1, AGAP2, AGTPBP1, AMER2, ANO4, APC2, APLN, APLNR, APLP1, AQP4, ARF3, ARHGEF4, ASPHD1, ASPNAT, ATCAY, ATP1A3, ATP2B2, ATP6V1G2, ATRNL1, ATXN7L3, B3GAT1, B3GAT2, BAIAP3, BASP1, BCAN, BCAS1, BCL11B, BID, BRINP1, BRSK2, BSN, BTBD2, BTBD3, C10orf90, C14orf132, C2orf72, CABP1, CACNA1B, CACNA1E, CADM2, CADM3, CAMK2A, CAMK2N1, CAMK4, CAMKV, CARNS1, CCK, CCSER1, CDCA5, CDK5R1, CELSR3, CEND1, CERCAM, CERS1, CHD5, CHL1, CHST6, CIT, CNP, CNR1, CNTN2, CNTNAP1, CNTNAP5, CPLX2, CPNE5, CRACDL, CREG2, CRMP1, CSPG5, CTNNA2, CTNND2, CTXN1, CTXND1, CUX2, DDN, DLGAP3, DNAJC6, DNER, DOK6, DPP10, DRP2, DSCAM, DTNA, DUSP8, EFNA5, ELAVL3, ENHO, EPHA6, ERC2, ERMN, ETNPPL, FABP7, FAIM2, FBXL16, FBXO2, FBXO41, FEZ1, FGF14, FMN2, FOXG1, FRAS1, FRMD5, FRMPD4, FRS3, FSD1, FUT9, GABBR2, GABRA1, GABRA2, GABRB1, GABRG1, GALNT13, GALNT8, GAS7, GFAP, GLIS1, GMNC, GNAO1, GNG4, GPM6B, GPRIN1, GRAMD1C, GRIA1, GRIA2, GRIA4, GRID1, GRIK1, GRIN1, GRIN2B, GRM5, HABP4, HAPLN1, HCN2, HEPACAM, HPCA, HPCAL4, IDS, IL17D, IL1RAPL1, INA, INSYN1, IPCEF1, JAKMIP1, JPH3, JPH4, KCNAB2, KCNC2, KCNH3, KCNJ10, KCNJ6, KCNJ9, KCNN1, KCNN2, KCNQ2, KCNS2, KCTD16, KIAA0513, KIAA1549L, KIF17, KIF21B, KIF5A, KIF6, KLHL2, KNDC1, KSR2, L1CAM, LGI1, LIFR, LIX1, LMTK3, LPGAT1, LRRC4, LRRC4B, LRRC4C, LRRC7, LRRTM2, LSAMP, LYPD1, LZTS1, MAP2, MAP3K10, MAP6D1, MARCKSL1, MAST1, MBP, MCF2L2, MGAT4C, MGAT5B, MLC1, MMP24, MOBP, MSRA, MT1F, MT1G, MT3, MTCL3, MTSS2, MTURN, MTUS2, MYT1L, NALF1, NCAM2, NCAN, NDRG4, NDST3, NEFL, NEFM, NELL2, NETO1, NEURL1, NFXL1, NOL4, NPAS3, NPTX1, NPTXR, NRCAM, NRXN1, NRXN2, NSG2, NTM, NTNG2, NUDT11, NUDT3, NWD1, OLFM1, PACSIN1, PAQR4, PAQR6, PAX6, PCBP4, PCSK2, PDXP, PGBD5, PGM2L1, PHACTR3, PHYHIP, PHYHIPL, PIERCE1, PITPNM3, PLCH2, PLEKHB1, PLEKHB2, PLP1, PLXNB3, PMP2, PODXL2, POU3F3, PPFIA2, PPFIA3, PPM1E, PPP2R2B, PPP2R2C, PRSS3, PSD, PSD2, PSD3, PTPN5, PTPRN, PTPRR, PTPRT, PTPRZ1, RAB11FIP4, RAB3C, RAPGEF2, RASD2, RASGRF1, RASGRF2, RELN, RFX4, RGS12, RGS20, RGS4, RGS7, RIMBP2, RIMS1, RIMS2, RIMS3, RIMS4, RNF112, RPH3A, RTN1, RUNDC3A, S100B, SCG2, SCG3, SCG5, SCN2A, SCRG1, SDC3, SEPTIN3, SEPTIN5, SERPINE2, SEZ6L, SH2D5, SH3GL2, SH3GL3, SHANK1, SHC3, SLC12A5, SLC14A1, SLC17A7, SLC1A2, SLC24A2, SLC39A12, SLC4A10, SLC60A1, SLCO1C1, SLIT1, SLITRK2, SLITRK5, SNAP25, SNCB, SNTG1, SOWAHA, SOX2, SOX9, SPX, ST8SIA3, STK32C, STMN2, STOX1, STOX2, STUM, STX1A, STX1B, STXBP5L, SV2B, SYN1, SYN2, SYN3, SYP, SYT1, SYT13, SYT7, TAGLN3, TBC1D30, TDRKH, THY1, TMEFF2, TMEM130, TMEM132D, TMEM144, TMEM151B, TMEM229B, TMEM59L, TMOD2, TNR, TPPP, TPST1, TRIM9, TTBK1, TTYH1, TUBB2B, TUBB4A, UGT8, UNC13A, VSNL1, WDR49, ZCCHC17, ZFP69B, ZNF213, ZNF597, ZNF696

Column: 41467_2023_42825_MOESM13_ESM.xlsx-Module_9-PNPLA4
Caption: 55 co-expressed gene modules ranging from 27 to 764 genes in size (Supplementary Data **10**)  Supplementary Data 10
Genes (257): ACER3, ACOT11, ADAMTS13, AGA, ALDH9A1, ALMS1, AMIGO1, ANGEL2, ANKRD45, APH1B, ATP8B4, ATXN7L3B, B9D1, BBOF1, BBS1, BBS2, BDH1, BDH2, BEX2, BEX4, BHLHE41, BNIP1, BPHL, C2CD5, CACNA2D3, CACNB2, CCDC146, CCDC171, CCDC180, CCDC25, CCDC74A, CCNH, CD47, CDH3, CDK20, CDON, CEP295, CFAP221, CHKA, CHRDL1, CIMAP3, COG1, COL16A1, COMMD9, COPG2, CPLANE1, CRISPLD1, CRYL1, CYB5D1, CYB5R5, CYP4V2, DAAM1, DDHD1, DDHD2, DENND10, DMGDH, DMXL2, DNAAF4, DNAH14, DNAH6, DNAH7, DNAI3, DNM1L, DNPH1, DOP1B, DPY19L3, DRC4, DRC9, DSC2, DUS4L, DYNC2H1, DZIP3, EFCAB6, EFNA3, EGLN3, ELAPOR2, EPB41L2, ERBB3, ERG28, ETFRF1, EVI2A, FAM187A, FAM221A, FAM234B, FAT3, FBXO36, FLRT3, FN3K, FOXRED2, FSTL4, GABRB2, GALC, GALNT11, GALNT3, GAS2, GOLGA8B, GPR173, GPRIN3, GSAP, GSTA4, GYG2, HENMT1, HLF, HMGCLL1, HMGCS1, HS2ST1, HS6ST2, HYDIN, IFT22, IFT38, INTS6L, IQCJ-SCHIP1, KDM4A, KIAA0753, KIT, KLHL22, LANCL1, LMLN, LMO4, LNP1, LRP1B, LRRC17, LRRC34, LRRC49, LUZP2, LYRM9, MAGED1, MAL2, MARCKS, MB21D2, MDH1B, MICAL2, MNS1, MPC2, MPPED2, MROH7, MROH8, MRPS14, MYL6B, NAALAD2, NAXE, NBPF11, NBPF12, NECAB1, NIPAL2, NME5, NPHP1, NREP, NUCKS1, NUP93, OCRL, ODAD4, OGFRL1, OLR1, OSCP1, OVCA2, OXCT1, PCDHB12, PCDHB13, PCDHB14, PCDHB4, PCDHB5, PDE1A, PDE6B, PDP1, PEBP1, PENK, PEX19, PIGZ, PIK3R1, PLD3, PLXNA4, PMS2, PNMA6A, PNMA8A, PPP1R3C, PRAG1, PRDM5, PRKCI, PRSS35, PRTFDC1, PTGFRN, PTPRA, PXYLP1, QPRT, R3HDM2, RAB40A, RABGAP1L, RASAL2, REPS1, RFC1, RGS1, RHNO1, RHOU, RNF144A, RPGRIP1L, RUFY3, RWDD2A, SACK1H, SAP130, SAP30, SARS2, SCML2, SEC61A2, SEMA3C, SFRP2, SGK1, SGK3, SIDT1, SIPA1L1, SLC16A9, SLC24A3, SLC35B4, SLC38A3, SLC4A4, SLITRK6, SNX24, SPA17, SPATC1L, SPEF2, SQLE, SRR, SRSF12, STK33, SYBU, SYNJ1, TARBP1, TCAF1, TCTN2, TET1, TF, THNSL1, TMEM129, TMEM26, TMEM67, TNFSF4, TTC39B, TTC8, UROS, VPS45, VWA5A, WDR31, ZC3H12B, ZDHHC15, ZKSCAN2, ZMYM2, ZNF280B, ZNF287, ZNF391, ZNF418, ZNF57, ZNF624, ZNF708, ZNF789, ZNF793, ZNF821, ZNF93

Column: 41467_2023_42825_MOESM13_ESM.xlsx-Module_10-STPG1
Caption: 55 co-expressed gene modules ranging from 27 to 764 genes in size (Supplementary Data **10**)  Supplementary Data 10
Genes (254): AACS, ABLIM1, ADAMTSL5, ADORA2B, AHCYL2, AIFM3, AK4, ANKRD26, AP2B1, APOO, APPL2, ARHGAP21, ASPA, B3GALT1, BACE1, C12orf60, CAB39L, CABLES1, CABLES2, CACHD1, CASP9, CATSPERT, CBFA2T2, CBS, CCDC148, CCDC152, CCDC181, CCDC34, CCDC74B, CDH7, CDKL1, CDKL2, CDO1, CEP170, CEP250, CEP41, CEP57L1, CHD6, CHN2, CLCN3, CLU, CMBL, CNTN3, COCH, CPLANE2, CSMD2, CST3, CYB5R2, DAPK1, DCAKD, DIP2B, DNAJC22, DRC11, DUSP14, EBAG9, EHBP1, EIF4G3, EPHA7, ERBIN, ESYT3, EZR, FAM110B, FAM120C, FAM131B, FGF11, FGFR2, FGFRL1, FKBP1B, FLRT2, FMNL2, FYN, GCAT, GJA1, GJB6, GLDC, GLUL, GNAL, GOLGB1, GPRASP1, GPRASP2, GREB1, GRHL1, GSTM5, HECTD4, IFT172, IFT57, IGDCC4, ILDR2, IMPG2, ING2, INPP5J, INS-IGF2, IPPK, IQUB, ITM2C, ITPRIPL1, ITSN1, IZUMO4, JHY, KATNAL2, KCNT1, KCNV1, KIAA1958, KIF3B, KLKB1, KMT2A, KREMEN1, L3MBTL1, LARP6, LCNL1, LINGO2, LRFN5, LRP2, LRTOMT, LZTFL1, MADD, MAN1C1, MAN2A1, MAP3K13, MAP4K5, MAPK4, MATCAP2, MDGA1, MDGA2, MEGF10, MEST, METTL2A, MGARP, MPHOSPH6, MREG, MRGBP, MUC20, MXI1, MYH14, MYLK4, MYO5B, N4BP1, NCAM1, NCOA1, NCOA7, NDNF, NMB, NOVA1, NSG1, NUP210, OGFOD2, OR7C1, P3H3, PANK1, PARP1, PC, PCCA, PCDH19, PCDHA12, PCDHA6, PCDHAC1, PCDHB3, PCDHB8, PCDHGB1, PCDHGC3, PDP2, PEG3, PGAP1, PGAP4, PGM3, PHF10, PHLPP2, PIEZO2, PLAAT3, PLCD3, PLCXD2, PLEKHA5, PLEKHA6, PPFIA1, PPIP5K1, PPP1R1B, PRICKLE1, PRKCA, PRKG2, PRNP, PTGFR, PTPN13, PTPRF, RAB11A, RASL10B, REPS2, RGCC, RGS9, RHOBTB2, RIC3, RNF111, ROBO1, RSPO2, SAMD4A, SCARA3, SCUBE2, SEMA3A, SEMA3D, SEPTIN11, SH3TC2, SHISA6, SIMC1, SIRPA, SLC1A3, SLC20A2, SLC39A6, SLC6A1, SLC6A12, SLF1, SMARCA1, SMARCC2, SPATS2, SPTLC3, SSTR2, STIM2, STK24, STXBP6, SYDE2, TAB2, TDRP, TENM3, TERF2IP, TEX2, TLN2, TM7SF2, TMEM108, TMEM200C, TNNT2, TP53BP1, TRPM3, TSGA10, TSPAN3, TSPAN5, TUB, USH1C, UTP14C, WNK3, XPOT, ZC3H14, ZDBF2, ZFHX2, ZFHX4, ZFYVE9, ZNF189, ZNF23, ZNF275, ZNF318, ZNF331, ZNF334, ZNF516, ZNF667, ZNF74, ZSCAN23, ZUP1

Column: 41467_2023_42825_MOESM13_ESM.xlsx-Module_11-CYP51A1
Caption: 55 co-expressed gene modules ranging from 27 to 764 genes in size (Supplementary Data **10**)  Supplementary Data 10
Genes (254): ABHD10, ABHD17C, ABHD6, ABITRAM, ADD3, ADORA3, AGGF1, AIG1, AKAP11, AKR7A2, ALG1, AMACR, ANKMY2, ARL3, ATL1, ATP6V1A, ATP6V1C1, ATP6V1F, ATRX, B3GALNT1, B4GAT1, BBS12, BBS7, BEX3, BPNT1, BTD, BTNL9, BTRC, C3orf18, C4orf33, C8orf34, CALM2, CBR1, CBX1, CCDC40, CCDC82, CCDC89, CCNE1, CCNG2, CDS1, CENPE, CENPO, CEP126, CETN2, CFAP20, CHIC1, CHRNA6, CHSY3, CIBAR1, CKAP2, COG6, COL21A1, COPRS, CREBL2, CXADR, CXCL11, CXXC5, CYP2U1, CYTL1, DNAJC28, DOCK7, DTD2, DYNLL2, E2F1, EAF2, ECHS1, EEIG2, EVI5, EXD2, FAM167A, FAM229B, FAT1, FER, FIGN, FSBP, FUNDC1, GALNT17, GGH, GMNN, GOLM2, GPC4, GPR83, GRAMD2B, GSTM3, HACD3, HCN3, HHAT, HLTF, HMGCR, HMGN3, HNRNPA1L2, IFI27L1, IFI27L2, IFIT1, IGSF3, INIP, IP6K2, JAZF1, KAT2B, KDM8, KIAA1586, KLC4, LAGE3, LDHB, LDLRAD4, LRRC57, LRRC8D, LYPD6, MAGEF1, MAP9, MCF2, MEA1, MEX3B, MMACHC, MORN2, MRFAP1L1, MRPL19, MRPL48, MRPL50, MSH3, MSMO1, MTA3, MTMR7, MYBL1, MYO6, NAPEPLD, NAPG, NCAPH, NCOA2, NEBL, NECTIN3, NEO1, NR3C2, NSUN3, NXT2, ODAD2, OSGIN2, OTULINL, PALS1, PAQR8, PDZD11, PEX11A, PJA2, PLA2G12A, PMVK, PNMA1, PPM1H, PPM1K, PPP1R3G, PPP1R7, PPT1, PRDX2, PRDX5, PREPL, PRKAG2, PRSS53, PSIP1, PURG, QSER1, RAB27B, RAD54B, RANBP3L, RAP2A, RASA1, RBM4B, RCAN3, RNF170, RNF187, RNF207, RSF1, RSPH3, RTL6, RTN4RL1, SACK1D, SACM1L, SC5D, SCNN1D, SCOC, SCRN3, SDHAF3, SEC22C, SEC62, SECISBP2L, SEPTIN4, SETDB2, SLC25A11, SLC25A40, SLC30A4, SLC35A5, SLC41A2, SNTA1, SNX30, SPIN1, SYNDIG1, TBC1D19, TBCEL, TCEAL7, TECR, THAP10, THYN1, TIPE3, TMEM106C, TMEM126B, TMEM141, TMEM223, TMEM254, TMEM98, TMT1A, TMX2, TPD52, TPGS2, TPMT, TRAM1L1, TRIM17, TRPC1, TRUB1, TTC3, TTC5, TTC9, TUSC3, TXN2, UNC5C, VAT1L, VEPH1, WNT5A, YWHAZ, ZBED11, ZBTB4, ZFP14, ZFP28, ZFP90, ZHX1, ZHX3, ZMYM4, ZNF14, ZNF174, ZNF184, ZNF221, ZNF248, ZNF254, ZNF260, ZNF30, ZNF329, ZNF439, ZNF490, ZNF540, ZNF555, ZNF652, ZNF709, ZNF711, ZNF737, ZNF92, ZSCAN26, ZSWIM5

Column: 41467_2023_42825_MOESM13_ESM.xlsx-Module_12-BAD
Caption: 55 co-expressed gene modules ranging from 27 to 764 genes in size (Supplementary Data **10**)  Supplementary Data 10
Genes (508): A4GALT, ABCC10, ABCD1, ABCD4, ADAMTS10, ADAMTS15, ADAMTS7, ADCY3, ADCY6, ADGRA2, AGPAT1, AGPAT2, AGRN, AKIP1, AKT1, ALX3, ANKMY1, ANKRD13D, ANKRD52, ANKS1A, ANO10, AP1G2, AP2M1, APEX2, ARAP1, ARHGAP19, ARHGAP27, ARHGAP31, ARHGAP4, ARHGAP45, ARHGEF1, ARHGEF10, ARHGEF16, ARHGEF2, ARHGEF28, ARMCX6, ARPC1B, ARRDC1, ARVCF, ASL, ATG16L2, ATN1, ATP10D, ATP8B2, B3GAT3, BAHD1, BAK1, BCAP31, BCL2L1, BCL9L, BCORL1, BGN, BORCS8-MEF2B, BRAT1, BSG, C1orf35, C20orf96, C8orf58, CAPN1, CAPN10, CAPRIN2, CARD10, CARD11, CASP8, CC2D2A, CCDC120, CCDC61, CCDC68, CCDC88B, CD81, CD99, CDC25B, CDC34, CDC42BPB, CDC42EP1, CDCA3, CDIPT, CDK10, CELSR1, CENPT, CEP131, CHMP1A, CHPF2, CHST14, CHTF8, CNN2, CNPY3, CNPY4, COG7, COL18A1, COL22A1, COL5A1, COL5A2, COL6A1, COL6A2, COMT, COQ8B, CORO1B, COXFA4L2, CPAMD8, CPSF1, CPTP, CREB3, CSTF2, CTDP1, CTDSP1, CTSA, CYB5R3, CYBC1, CYFIP1, CYTH2, DBN1, DCHS1, DDAH2, DDX11, DEF8, DFFB, DGKQ, DMAP1, DNAJC4, DNLZ, DNM2, DOCK6, DOCK8, DOK1, DOK4, DTX2, DUSP2, DXO, DYNC2I2, DYNLRB1, EBF4, ECH1, EFEMP1, EFNB2, EGLN2, EHD2, EIF3CL, ELF4, EML3, EMP3, EPS8L2, ERF, ERICH1, ERMP1, ERP29, ETV4, EVA1B, EXOC7, FAM174C, FAM193B, FAM43A, FAT4, FBXL6, FCHSD1, FDX2, FGF18, FHIP2B, FLNB, FN1, FNBP1, FRMD4B, FRMD8, G6PD, GALM, GALNS, GBA1, GDPD3, GDPD5, GGCX, GHDC, GIPC1, GIT2, GMPR2, GNA11, GOLGA8H, GPER1, GPR108, GPX1, GRN, GSDMD, GSN, GSTM4, GSTP1, GTF2E1, GTF2F1, GTPBP3, HAUS5, HDAC1, HDAC10, HEBP1, HECTD3, HELZ2, HLA-C, HMG20B, HOOK2, HPS1, HRCT1, HS3ST1, HSD3B7, IER5L, IGF1R, IGFBP5, IGHMBP2, IL16, IMPDH1, INF2, INO80E, INPP5E, INTS3, IRF3, IRF7, IRF9, ISYNA1, ITGA3, ITPR3, JAML, JCAD, JMJD8, KANK2, KAT2A, KCNC4, KCND1, KCNK6, KDELR3, KIF26A, KIF7, KNTC1, KRT19, LAMB2, LAMP1, LASP1, LAYN, LIG1, LLGL2, LMAN2, LMNA, LRCH4, LRP10, LRP5, LRRC23, LRRC3, LTA4H, LTBP3, LURAP1, LYPLA2, LZTR1, MAGED2, MAML3, MAN2B2, MAP3K11, MAP3K6, MAP4K2, MAPK7, MARCHF8, MCRS1, MED12, MED22, MFAP2, MFSD12, MGAT1, MGAT4B, MIB2, MICALL1, MICALL2, MIDEAS, MIER2, MINDY1, MPG, MPND, MRPL28, MS4A6A, MSMP, MTHFSD, MTMR11, MVB12A, MYBL2, MYO5C, MYO9B, MYRIP, NADK, NADSYN1, NAPRT, NCKAP5L, NCLN, NDE1, NDOR1, NECAP2, NEIL1, NFATC4, NFKBIL1, NIBAN2, NME3, NR1H2, NR1H3, NRM, NTHL1, NYNRIN, ORAI1, OSBPL5, OSBPL7, P3H4, PACS1, PACSIN2, PAK4, PALD1, PARD3B, PARP10, PARVG, PAXX, PBX2, PCED1A, PCGF2, PCNX3, PDGFRB, PDLIM2, PDZRN3, PEAR1, PEPD, PERP, PGGHG, PHETA2, PHF23, PHLDB1, PIEZO1, PIH1D1, PIK3CD, PIK3R5, PIP5K1C, PKN1, PLCB3, PLCB4, PLCG1, PLEC, PLEKHG3, PLXNB2, POLR2H, POLR2L, PPP1R12C, PPP1R13L, PPP1R14B, PPP1R37, PRKCD, PRKCSH, PRKD2, PROCA1, PROSER2, PRPF31, PRR12, PRR14, PRR5, PRRC2B, PRX, PSD4, PSORS1C1, PTBP1, PTPN18, RAB11B, RAB1B, RAB3D, RAB8A, RABEP2, RAI14, RARG, RAVER1, RBCK1, RCN3, RECQL5, REEP4, RENBP, RFX1, RGL2, RGS19, RHBDF1, RIMKLB, RNF135, RNF44, RPL28, RPS28, RTL8C, S100A10, SCAMP2, SCAMP3, SCAMP4, SCARF2, SEPTIN6, SERPINB6, SETBP1, SFI1, SH2B1, SHC2, SHKBP1, SIPA1, SIX5, SLC10A3, SLC12A9, SLC15A3, SLC16A4, SLC19A1, SLC25A1, SLC25A39, SLC26A11, SLC27A3, SLC30A10, SLC33A2, SLC35C1, SLC38A10, SLC39A13, SLC46A1, SLC49A3, SLC6A16, SLC75A1, SLFN11, SMARCAL1, SORBS3, SPESP1, SPSB2, SRGAP2, SRGAP2C, SS18, SSBP4, SSH3, ST6GAL1, ST6GALNAC4, STARD3, STAT2, STAT6, STX10, SUFU, TACC3, TADA3, TARBP2, TBC1D2B, TBC1D9B, TCEAL3, TCEAL4, TCF3, TCF7L1, TCF7L2, TCIRG1, TECPR1, TELO2, TEN1, TGIF2-RAB5IF, TJP1, TMC4, TMC6, TMCO4, TMEM101, TMEM185A, TMEM219, TMEM63A, TMOD3, TMUB1, TNRC18, TNS2, TNXB, TOR4A, TRAF7, TRAM2, TRAPPC14, TRIM14, TRIM21, TRIM68, TRIOBP, TRPC3, TRPM2, TSC2, TSPO, TTC7A, TTLL12, TUBB6, TYK2, UBA7, UNC45A, UPF1, USP35, VAT1, VILL, VPS37D, VWA1, WASF2, WBP1, WDR24, WDR27, WDR6, WNT4, WWC2, XKR8, YIPF2, YIPF3, ZBTB12, ZBTB17, ZBTB22, ZBTB46, ZBTB7B, ZDHHC3, ZDHHC8, ZFAND4, ZFP64, ZFPL1, ZNF341, ZNF423, ZNF428, ZNF503, ZNF85, ZSCAN25, ZSWIM4

Column: 41467_2023_42825_MOESM13_ESM.xlsx-Module_13-CASP10
Caption: 55 co-expressed gene modules ranging from 27 to 764 genes in size (Supplementary Data **10**)  Supplementary Data 10
Genes (464): A2M, AAK1, ABCB1, ABCC4, ABCG2, ABHD2, ABO, ACER2, ACVR1, ACVRL1, ADAM15, ADAMTS6, ADCK2, ADCY4, ADD1, ADGRF5, ADGRG6, ADGRL2, ADGRL4, ADIPOR2, ADPRH, AFAP1L2, AIF1L, AKR1E2, ALG10, ALS2CL, ANKRD29, ANO1, ANO2, ANXA2R, ANXA3, AP3M2, APBB2, APOBEC3D, APOL3, ARAP3, ARF6, ARHGAP17, ARHGEF15, ARHGEF19, ARL15, ARRDC4, ASAP1, ASAP2, ATP10A, ATP2A3, AUTS2, BATF2, BBS9, BCAR3, BEX5, BLMH, BLOC1S5, BMP6, BMPR2, BMX, BST2, BTN3A3, C14orf93, C1orf115, C1orf226, C1orf74, CADPS2, CALCRL, CARD6, CARD8, CASKIN2, CAVIN1, CAVIN2, CCDC50, CCNJ, CCNY, CD320, CD34, CDC42BPA, CDC45, CDH23, CDH24, CDH5, CDK17, CDYL2, CENPN, CFI, CGNL1, CHST12, CLDN10, CLDN5, CLEC14A, CMKLR1, CMTM6, CNOT8, CNPPD1, CNTNAP3, CNTNAP3B, COL8A1, CPNE2, CPT1A, CRACR2B, CREB3L4, CRIM1, CRTAP, CTNND1, CTPS2, CTTNBP2NL, CXCL12, CYYR1, DAP, DCAF7, DCBLD1, DCP2, DEXI, DIPK1B, DIPK2B, DKK2, DLC1, DLL1, DNASE1L1, DOCK1, DOCK9, DUSP22, DYNC1LI2, EDN1, EFCAB14, EGFL7, EGFL8, EHHADH, ELK3, ELMO1, ELOVL7, EMCN, EML1, EMP1, EMP2, ENG, ENTPD1, EPAS1, EPB41L4A, EPHA4, EPHB4, ERG, ESAM, ESYT1, EXOC2, EXPH5, FADD, FAM110D, FAXDC2, FBLN2, FBLN5, FBXW2, FDPS, FEZ2, FGD5, FKBP9, FLI1, FLT4, FMNL3, FMO5, FOXF1, FOXL2NB, FRYL, FZD4, FZD6, GAB3, GALNT4, GARRE1, GASK1B, GATA2, GATA6, GBP4, GCNT1, GFOD1, GIMAP1, GIMAP1-GIMAP5, GIMAP2, GIMAP4, GIMAP5, GIMAP6, GIMAP7, GIMAP8, GINS3, GIPC2, GJA5, GLIPR2, GLTP, GNB4, GPD1L, GPR146, GRB14, GRK5, GUSB, HAUS4, HEG1, HERC2, HEY1, HEYL, HIP1, HLA-E, HMCN1, HPSE, HRH1, HRK, HSD17B12, HSPA12B, HSPG2, HTR2B, HTR7, HYAL1, HYAL2, ICAM2, IFI27, IFI44, IFIH1, IFNAR2, IGFBP3, IKBKB, IL10RB, IL11RA, IL13RA1, IL17RD, IL18R1, IL6ST, INMT, INPP5K, IRF6, IRX3, ISY1-RAB43, ITGA2, ITGA6, ITGA9, ITM2A, ITPRID2, JAG1, JAG2, KANK1, KANK3, KCNE3, KCNJ12, KCTD12, KIF13B, KLF11, KLHL5, LAMA3, LDB2, LHFPL6, LIMS2, LMO2, LPCAT4, LRATD2, LRP11, LRP6, LRRC1, LRRC32, LRRC8C, LSR, LUZP1, LXN, LYST, MANSC1, MAP3K3, MAPK14, MARCHF2, MARVELD2, MCM3, MCM9, MECOM, MELK, MFNG, MFSD6, MMRN2, MPZL2, MPZL3, MRTFB, MTUS1, MYCT1, MYOF, MYORG, MYZAP, NEDD9, NES, NFATC2, NFE2L3, NFIB, NHERF2, NLRP1, NOMO2, NOS1, NOS3, NOSTRIN, NOTCH4, NPR1, NPR2, NRN1, NUAK1, OAS2, OAS3, OAZ2, OCLN, PALMD, PARP12, PARP9, PCDH11X, PDCD1LG2, PDCD4, PDE10A, PDE3B, PDGFB, PECAM1, PGM5, PIK3R3, PKHD1L1, PKN3, PLA1A, PLA2G4A, PLAT, PLCG2, PLCXD3, PLLP, PLPP1, PLS1, PLSCR4, PLXNA2, PLXND1, PODXL, POGLUT3, PON2, PPP1CA, PPT2, PRKCH, PRKX, PROCR, PRR5L, PRRG1, PRSS23, PTGS1, PTPN14, PTPRB, PTPRG, PTPRM, RAG1, RAMP2, RAMP3, RAPGEF3, RAPH1, RARB, RASIP1, RBMS2, RGS3, RIN2, RIPK3, RNF125, RNF144B, ROBO3, ROBO4, RPH3AL, RPS6KA2, RTL10, RUNX1T1, S1PR1, SAMD12, SAMD5, SEMA3G, SFT2D2, SH2B3, SH3BP4, SHE, SHROOM1, SHROOM4, SIAE, SIGIRR, SIRT5, SLC12A4, SLC12A6, SLC16A14, SLC19A3, SLC1A1, SLC25A35, SLC25A53, SLC35F2, SLC35G2, SLC38A5, SLC7A1, SLFN12, SMAD7, SOX13, SOX7, SPARCL1, SPRY3, SPTLC2, SRGAP2B, SRPX, SSTR1, ST6GALNAC3, ST8SIA6, STARD8, STON1, SULT1A4, SULT1B1, SYNGR2, TAF1C, TAL1, TAMALIN, TAMM41, TANC1, TAOK2, TBC1D13, TBC1D9, TBX19, TCF4, TEK, TGIF2, TGOLN2, THSD1, TIE1, TLE1, TLL1, TLNRD1, TM4SF18, TM6SF1, TMC6, TMC7, TMCC3, TMEM109, TMEM204, TMEM255B, TMEM273, TMEM43, TMEM44, TMEM87B, TMSB4X, TNFRSF10A, TNFSF10, TOX, TRABD2A, TRIM3, TRIM65, TRPM4, TRPM6, TSPAN14, TSPAN9, TXNDC5, USHBP1, USP6NL, UTRN, VANGL1, VCF1, VEGFC, VOPP1, VSIG10, VWF, WDFY1, XAF1, XPR1, YES1, YWHAB, ZBTB39, ZDHHC12, ZFP69, ZIC3, ZNF366, ZNF521, ZNF581, ZNF589, ZNF792

Column: 41467_2023_42825_MOESM13_ESM.xlsx-Module_14-FGR
Caption: 55 co-expressed gene modules ranging from 27 to 764 genes in size (Supplementary Data **10**)  Supplementary Data 10
Genes (325): ACAP1, ACLY, ACSL5, ADA, ADAR, ADORA2A, AHR, ALDH18A1, ALPL, ANP32A, APAF1, AQP9, ARC, ARHGAP29, ARHGAP9, ARHGDIB, ARMCX3, ARPC2, ASRGL1, ATP8B1, BATF3, BCL6B, BCR, BICD2, BST1, BTN2A1, C1R, C7, CAP1, CARD16, CASP1, CASP2, CASP4, CBX2, CCDC137, CCDC149, CCRL2, CD59, CD93, CDADC1, CDC42EP2, CDC42SE1, CEMIP2, CENPK, CFP, CKAP4, CLPP, CMIP, CMTM7, CNDP2, CNKSR3, COL4A2, COLGALT1, CORO1A, CP, CPD, CPNE8, CPPED1, CRTC3, CRYBG1, CTSZ, CXCL1, CYB5B, CYTH1, DAXX, DCTPP1, DLL4, DNAH5, DNMT1, DOK3, DPAGT1, DRAM1, DTX3L, DYSF, E2F3, ECE1, ECSCR, ECT2, EDEM2, EFNA1, EHD4, ELMO2, ELOVL1, EOLA1, EPHA2, ERLIN1, ETS1, F11R, FAM32A, FAM89A, FANCI, FAS, FERMT3, FES, FGF10, FKBP1A, FLOT1, FLOT2, FLT1, FURIN, FUT1, GCH1, GGT5, GJA4, GNA14, GNAI2, GPR4, GPSM3, GRB10, GTF2H4, HAPLN3, HBEGF, HDAC7, HDHD5, HLX, HSD17B4, HSPA5, HYAL3, ICAM3, IER3, IFITM1, IFITM2, IFITM3, IFNGR2, IKZF1, IL17RA, IL18BP, IL1R2, IL27RA, INPP1, IRAK3, IRAK4, ITGA5, ITGAM, ITPRIP, JAK3, JPT1, KIAA1191, KIRREL1, L3MBTL3, LDLRAD3, LEF1, LOXL2, LPCAT1, LRCH1, LTBR, LY75-CD302, MAD2L2, MALL, MAP1LC3C, MAPRE1, MBOAT7, MCC, MCTP2, MEX3A, MFAP3, MGAM, MGAT4A, MIIP, MLKL, MMD, MPP3, MSANTD3, MSN, MTA2, MVP, MXD1, MYD88, MYG1, MYH9, MYO1F, NAGS, NAXD, NCF4, NECTIN2, NGF, NLRC5, NMI, NQO1, NUCB1, NUMB, ODF2, OS9, OSTF1, PALM2AKAP2, PAPSS2, PCK1, PFN1, PGM2, PIK3C2A, PIK3C2B, PIP4K2A, PLAUR, PLEKHA7, PLEKHG1, PLPP2, PML, POFUT4, PPA1, PPBP, PPP1R15A, PPP1R18, PPP4R1, PRMT2IP, PSMB8, PSME1, PTMA, PTPN12, PTTG1IP, RAB11FIP5, RAB13, RAB27A, RAB5C, RALB, RASSF1, RDH11, RELL1, RFTN1, RFX5, RGL3, RGS14, RGS2, RHOC, RHOG, RILPL2, RIT1, RND1, RNF145, RNF213, RNF8, RPGR, S100A11, S100A3, S100A9, S1PR3, SCARF1, SDCBP, SEC14L1, SECTM1, SELENON, SELL, SELP, SEMA3F, SEMA6B, SGPP2, SH3BGRL3, SH3BP2, SH3KBP1, SHB, SHISA5, SINHCAF, SIRPB2, SLC12A7, SLC1A7, SLC22A4, SLC39A1, SLC39A8, SLC52A2, SLC7A5, SLC9A1, SLCO4A1, SNAI1, SNX12, SOCS2, SOCS3, SP100, SP110, SPRED3, SRARP, SRGN, STARD4, STK10, STK4, STOM, STXBP2, SUSD1, SWAP70, TAGLN2, TBC1D2, TCF20, TEAD2, TEAD4, TES, TFE3, TGFB1, TGM2, THOC6, THSD7A, TICAM1, TIMP1, TIPE1, TK1, TKT, TLE3, TM4SF1, TMEM35B, TMTC2, TNFAIP1, TNFRSF10C, TNFRSF1B, TNFRSF6B, TNIP2, TOMM34, TOP1MT, TPM4, TPP1, TRAPPC1, TRIM69, TRMT1, TSEN54, TUBA1C, TUBB4B, TUBG1, UBE2J1, UBE2L6, USB1, USP4, UTY, VASP, VAV1, VSIR, YIF1B, ZC3H12A, ZNF217, ZYX

Column: 41467_2023_42825_MOESM13_ESM.xlsx-Module_15-SARM1
Caption: 55 co-expressed gene modules ranging from 27 to 764 genes in size (Supplementary Data **10**)  Supplementary Data 10
Genes (222): ABCB9, ABHD17A, ABR, ACOT7, ANK1, ARHGEF18, ARID3B, ARL10, ASB6, BAALC, BAHCC1, BCL2L2, BRICD5, BTN3A2, CACNB3, CAMKK2, CARMIL1, CBL, CCDC85A, CCDC85B, CCDC88C, CCM2, CCND3, CDC42EP4, CDH2, CDK18, CDKN2D, CDR2L, CENPB, CHST2, CIB2, CLIP2, CPT1C, CRIP2, CSK, DCTN1, DDA1, DEAF1, DENND1A, DMAC2, DNAJC5, DOC2B, DUSP18, DUSP7, E2F7, EHMT2, ENTREP2, ENTREP3, EXTL3, FAM107A, FAM78A, FAR2, FBXL14, FBXL19, FCHO1, FGD1, FLACC1, GALNT18, GAS2L1, GDI1, GFER, GFOD2, GGPS1, GIT1, GNA12, GNB1, GRK2, HCFC1, HID1, HIP1R, HPCAL1, IQSEC1, IRF2BP1, ITGA2B, ITPR1, KCTD17, KHK, KLF16, KNOP1, LAMA5, LANCL3, LCN10, LRFN3, LRRC75A, LRWD1, MAGI1, MAGI3, MAP4K4, MAPK11, MAPK3, MAPKBP1, MBD3, MCF2L, MEN1, MGLL, MLLT1, MMRN1, MON1A, MROH6, MTCL2, MVB12B, MXD4, NAA10, NACC1, NBEAL2, NDST1, NEIL3, NFASC, NHSL3, NOS1AP, NOTCH1, NOVA2, NPDC1, NSD2, NT5DC2, NTNG1, OPRL1, OSBPL10, PACS2, PAPSS1, PARD6A, PCDH1, PCDH17, PDE4A, PDE6D, PEA15, PGAP6, PGPEP1, PINK1, PIP5K1B, PITPNM1, PITPNM2, PNPLA6, POLR3G, POSTN, PPM1F, PPP1R13B, PPP1R16B, PPP1R26, PPP1R9B, PPP2R5B, PRDM16, PREX1, PRRT1, PRSS12, PTCHD4, PTPRJ, RAB15, RAB31, RAC3, RAI1, RECQL4, RIPOR1, RITA1, RNF220, ROM1, RPL17-C18orf32, RPS6KA4, RRM2, RUBCN, SEMA4C, SEMA6D, SEMA7A, SEPTIN8, SEPTIN9, SERHL2, SFXN3, SH2D3C, SHANK3, SHROOM2, SIPA1L3, SLC27A4, SLC2A6, SLC37A1, SLC52A3, SLC68A1, SLCO3A1, SMCO4, SMIM29, SOX12, SOX5, SPECC1, SPNS2, SPOCK2, SPRING1, SPRYD3, SPTAN1, SPTBN1, ST3GAL2, STUB1, SYNE1, SYNPO, TBC1D16, TBKBP1, TCP11L1, TDRD9, TEDC1, TET3, TJP2, TLCD5, TMEM132A, TMEM184B, TMEM74B, TMPPE, TPST2, TRIM47, TSC22D4, TSPAN17, TTYH3, UNG, VASH1, WDR13, WIZ, WSCD1, XKR6, XRCC3, ZBTB7A, ZNF358, ZNF785, ZNF787, ZNF8, ZSWIM9

Column: 41467_2023_42825_MOESM13_ESM.xlsx-Module_16-ST7
Caption: 55 co-expressed gene modules ranging from 27 to 764 genes in size (Supplementary Data **10**)  Supplementary Data 10
Genes (383): ABTB1, ACAN, ACTA2, ACTB, ACTG2, ACTN1, ACTN4, ACTR2, ACTR3, ADAM19, ADARB1, ADCK5, ADCY9, ADIRF, ADRA2A, ALG12, ALKAL2, AMER1, AMIGO2, ANGPTL1, ANXA6, AOC3, AOPEP, AP4B1, APLF, ARHGEF10L, ARHGEF17, ARHGEF25, ARL6IP4, ARSJ, ASPN, ATG101, ATL3, ATP2B4, AXL, B3GNT2, BARD1, BCAM, BMP2, BOLA2-SMG1P6, BOLA2B, C19orf25, C1QTNF1, C1QTNF2, C2CD2, C2CD4B, C3orf70, CA5B, CACNA1C, CACNA1H, CACNA1S, CALD1, CALHM2, CALHM5, CANT1, CAPS, CASQ2, CAV1, CAVIN3, CBX7, CCDC107, CCDC190, CCDC3, CCN1, CCND2, CD82, CDC42, CDH6, CDK15, CDK6, CHEK1, CHRD, CLIC4, CLSTN2, CNN1, CNNM2, COA8, COBLL1, COL13A1, COL14A1, COL3A1, COMMD7, CORO1C, CRIP1, CRLF3, CSDC2, CSPG4, CSRP1, CSRP2, CTDSPL, CYP2R1, CYTH3, DAAM2, DACT3, DBNDD2, DCUN1D3, DGKH, DMPK, DOCK11, DRD1, DSTN, EBF1, EDC3, EDNRA, EEF2K, EFHD1, ELN, EMILIN1, ENAH, ENOX2, EPDR1, EPS8, ESYT2, EXO1, EXOSC1, FADS3, FAM117A, FAM89B, FARP1, FBLIM1, FBXO46, FBXO7, FBXW5, FERMT2, FHL5, FLNA, FOXS1, FRY, FYRD1, GJC1, GNG12, GRIN2C, GRIP2, GUCY1B1, H2AJ, HBA1, HBA2, HEY2, HGH1, HTR1B, IFFO2, IGFBP7, IGSF9B, IL17RE, ILK, INAFM2, INHBA, INPP4B, INPP5A, INTS15, IRAG1, ITGA1, ITGA7, ITGA8, ITGB1, ITGB1BP2, ITGB5, ITIH3, ITPK1, ITPRIPL2, JADE3, JPH2, KAZALD1, KCNAB1, KCNJ8, KCNMB1, KCTD15, KCTD9, KLF13, KLF7, KLHL42, KRT17, LAMC3, LAT, LBH, LBR, LDB3, LGALS1, LIN7A, LINGO1, LITAF, LMOD1, LPP, LRRCC1, LTBP1, LURAP1L, MAP1B, MAP3K7CL, MAP7D3, MAPRE2, MARK1, MARVELD1, MCAM, MCRIP1, METRN, MFGE8, MFHAS1, MGST3, MICAL1, MKX, MOB2, MOSPD2, MPP7, MPRIP, MRAP2, MSANTD2, MSC, MSRB3, MT-ND3, MTARC2, MUS81, MUSTN1, MYADM, MYH11, MYL6, MYL9, MYLK, MYO1C, MYO1D, MYOCD, NBEAL1, NEURL1B, NEXN, NGFR, NOTCH3, NPTN, NPY1R, NR2C2AP, NR2F2, NT5C3B, NTN1, NTN4, OR51E1, OR51E2, PALLD, PARM1, PARVA, PDE1C, PDE3A, PDE4C, PDE5A, PDGFA, PDGFC, PELI2, PGF, PHF19, PHLDA2, PICALM, PLAC9, PLN, PLS3, PLXNB1, PPFIBP2, PPP1R12A, PPP1R14A, PRDM11, PRELID2, PRKG1, PTGER3, PTGIS, PXDC1, PXDN, PYGM, RAB33B, RAB43, RASGRP2, RASL11A, RASL12, RASSF3, RBM20, RBPMS, RCAN2, RCE1, REM1, RERG, RERGL, RFXANK, RGS5, RGS6, RGS7BP, RNF152, RNF19B, RNPEPL1, ROCK1, ROR1, RORB, RPP21, RPUSD1, RRAS, RSU1, RTL5, RTL8A, RUNX3, RWDD2B, S1PR3, SBSPON, SCUBE3, SDK1, SEC23A, SELENOW, SEMA5B, SEPTIN10, SERF1A, SERTAD1, SGIP1, SGSM1, SH3BGRL, SH3RF3, SHARPIN, SHROOM3, SIAH2, SIRT6, SLC35A3, SLC38A11, SLIT3, SMIM10, SMTN, SNAPC2, SNCG, SNX15, SNX18, SNX21, SOD3, SORBS2, SORL1, SPARC, SRF, STARD9, STK38L, STX2, SUSD2, SUSD5, SYT15, SYTL2, TAF5L, TAGLN, TBC1D1, TBCB, TBL1X, TBX2, TBXA2R, TCEAL1, TENT5B, TESK1, TFPT, TGFB1I1, TIMP4, TINAGL1, TLN1, TMEM11, TMEM181, TMEM250, TMEM265, TMEM47, TNFRSF12A, TNFSF12, TNS1, TNS3, TP53I13, TPM1, TPM2, TRABD2B, TRPC6, TRPV2, TSPAN2, UHRF1, VCL, VGLL3, VIPR2, WDR1, WDR76, WIPF1, WTIP, WWC3, YPEL2, ZBTB3, ZBTB45, ZCRB1, ZEB2, ZFY, ZNF620, ZNF703, ZNF738

Column: 41467_2023_42825_MOESM13_ESM.xlsx-Module_17-SNX11
Caption: 55 co-expressed gene modules ranging from 27 to 764 genes in size (Supplementary Data **10**)  Supplementary Data 10
Genes (396): ABRACL, AFTPH, AIDA, AKT3, ALG10B, ANKRD50, AP3S1, APOOL, ARFIP1, ARHGAP42, ARL2BP, ARL6IP5, ARL6IP6, ARMCX5-GPRASP2, ARPC1A, ARSK, ARSL, ASF1A, ATF7IP2, ATP5F1E, AZIN1, B3GLCT, BANF1, BBX, BET1, BMI1, BOK, BOLA2, BORA, BRCA1, BRWD3, BTBD6, BTBD7, C18orf54, C1GALT1C1, C2orf76, C5orf24, C8orf48, C9orf40, CCDC102A, CCDC110, CCDC121, CCDC167, CCDC90B, CCL26, CCNA2, CCNI, CD2AP, CD46, CD58, CDC14B, CEP135, CEPT1, CETN3, CGGBP1, CISD2, CISD3, CKLF, CKS2, CLSPN, CMAS, CMC4, CNEP1R1, CNIH1, CNOT6, CNOT6L, COMMD5, COPS9, CPM, CPOX, CREB1, CRK, CRYZ, CTBP2, DAD1, DALRD3, DCAF5, DGKE, DNA2, DNAAF5, DNAJB4, DOHH, DPY19L1, DTX3, DUSP12, DUSP19, DYNLL1, DYNLT3, E2F5, EIF2AK2, ELP4, EPHA3, ETAA1, ETNK2, EXOC5, EXOC6, F2R, F2RL1, FAIM, FAM156B, FAM20B, FANCF, FANCL, FAR1, FASTKD1, FBXL8, FBXO5, FBXO8, FGF2, FOXF2, GABPA, GLI1, GNG11, GOLGA7, GPATCH11, GPR161, GPR180, GUCY1A1, GULP1, GXYLT1, H2AC19, H2AZ1, HEATR5A, HEXIM1, HHEX, HHIP, HPS3, HR, HSBP1, HSPA1L, HVCN1, HYLS1, ICMT, IFNAR1, IKBIP, INSIG2, INTS8, IPO11, ITGAV, ITGB1BP1, KATNAL1, KCNMB3, KCTD21, KLF12, KLHL36, KRT10, LCA5, LEPROTL1, LIN9, LMBR1, LPCAT2, LRCH2, LRFN4, LRRC45, LRRC8A, LSM1, LYSMD2, LZIC, MANEA, MAZ, MEAF6, METTL4, METTL5, MEX3D, MGP, MGST2, MIEN1, MIER1, MIER3, MITD1, MLLT3, MMP11, MMP15, MOCS2, MRPL34, MRPS6, MSH6, MTARC1, MTPN, MTRF1, MYCBP, MYO9A, NAAA, NAB1, NAT1, NBDY, NDUFA12, NDUFB2, NEK5, NFIA, NFYB, NKD1, NMT2, NPRL2, NR2F6, NTAN1, NUDT16L1, NUDT5, OAT, OCIAD2, OLAH, PABIR2, PACC1, PARD6B, PARP11, PASK, PCBD1, PCMTD2, PCYOX1, PDCL, PGBD2, PGRMC2, PHF6, PIERCE2, POFUT3, POGLUT2, POLR2K, PPP1R21, PPP1R3D, PRADC1, PREX2, PRMT2, PTH1R, PTPN21, PWWP2A, QRICH2, RASA2, RAVER2, RBAK, RBL1, RCBTB1, RCBTB2, RESF1, REST, RFK, RIC8B, RNASEH2C, RNF180, RNF38, RO60, RPP25, RPRD1A, RPS19BP1, RUSC1, RWDD3, S100A4, SAMD1, SAMTOR, SCAMP1, SDF2, SERAC1, SERP1, SERTAD4, SESN3, SFMBT2, SGCE, SGMS1, SKI, SKIL, SLC25A30, SLC30A1, SLC39A10, SLC46A3, SLC5A3, SLC67A2, SLF2, SLX4IP, SMAD5, SMAD6, SMIM10L1, SMURF2, SNAPC3, SNX7, SOCS4, SOCS5, SOCS6, SOS1, SPATA2L, SPOPL, SRP14, ST3GAL6, STARD10, STARD3NL, STRN, STX7, SUGT1, SUMO1, SUMO2, SYCP2, SYNJ2BP, TAF1A, TASOR, TBC1D5, TCEAL8, TDRD7, TEFM, TENT4B, THAP1, THAP11, THAP2, THAP3, TICAM2, TIMP3, TIPRL, TLR5, TM2D2, TM9SF2, TMEM123, TMEM14A, TMEM170A, TMEM203, TMEM216, TMEM242, TMEM243, TMEM260, TMEM263, TMEM50A, TMEM54, TMLHE, TMPO, TMTC3, TMX1, TMX3, TOR1B, TPBG, TRAM1, TRAPPC3, TRIM13, TRIQK, TRNP1, TSLP, TSPAN12, TSR3, TTL, TUBA1A, TWF1, TXNL4B, UBE2Q2, UBE2T, UBL4A, UBP1, UBTD2, UBXN2A, UFC1, UFM1, ULBP3, USP12, USP48, UXS1, VIPR1, WWTR1, ZBED8, ZBTB1, ZBTB34, ZBTB7C, ZCCHC14, ZCCHC3, ZDHHC20, ZDHHC23, ZFTA, ZFYVE21, ZIC5, ZMPSTE24, ZNF100, ZNF107, ZNF124, ZNF2, ZNF257, ZNF264, ZNF28, ZNF281, ZNF283, ZNF319, ZNF32, ZNF347, ZNF354A, ZNF420, ZNF443, ZNF484, ZNF486, ZNF559, ZNF576, ZNF607, ZNF610, ZNF616, ZNF630, ZNF639, ZNF664, ZNF684, ZNF786, ZNF816, ZNF836, ZNF845, ZNF846, ZNF888, ZSWIM3
